Source: Rummagene, which extracts columns of genes from supplementary tables. Genes are given as human symbols even where the study used another organism, and not in the table's order.

Genes (6): ADHFE1 ALDH2 ALDH3A1 ATP7B GSTM2 NOS1
Column: fonc-15-1568379.nxml-Table_1-Gene

Genes (8): ADHFE1 ALDH2 ALDH3A1 ATP7B GSTM2 KCNJ11 NOS1 SLC7A5
Column: fonc-15-1568379.nxml-Table_2-Genes

Genes (5): ADHFE1 ALDH2 ALDH3A1 ATP7B NOS1
Column: DataSheet1.docx-3-GSTM2

Paper: PMC12634386
